Paper: PMC9127577 (part 1 of 2)
Gene lists read by software from the paper's tables and supplementary files (Rummagene). Names were converted to human gene symbols, whatever the organism studied; row order is not kept.

Column: mmc2.xlsx-Proteins-Unnamed_2
Caption: Supplementary Table S2
Genes (1187): AARS2, AASS, ABCB7, ABCD3, ABCF1, ABCF2, ABCF3, ABL2, ACACA, ACACB, ACAD10, ACAD11, ACAD9, ACADM, ACADSB, ACAT1, ACE, ACLY, ACOT9, ACTC1, ACTR1A, ADAM9, ADAR, ADD3, ADNP, AFG3L2, AGK, AGO1, AGO2, AGO3, AGPS, AHSA1, AIFM1, AKAP1, AKAP8, AKAP8L, ALDH18A1, ALDH1A2, ALDH1B1, ALDH1L2, ALDH2, ALDH4A1, ALDH6A1, ALDH7A1, ALG1, ALG10, ALG6, ALYREF, AMOT, ANAPC7, ANKHD1, ANKRD17, AP2A1, AP2B1, AP2M1, ARF3, ARF4, ARF5, ARVCF, ASF1A, ASF1B, ASNS, ATAD3A, ATIC, ATN1, ATP1A1, ATP2A2, ATP5F1A, ATP5F1B, ATP5F1C, ATP5MF, ATP5MK, ATP5PB, ATP5PO, ATP6AP2, ATP6V1B1, ATXN2L, AURKA, AUTS2, BABAM2, BAG2, BAG3, BAG4, BCKDHA, BCKDHB, BCOR, BCR, BIRC2, BLVRA, BRIX1, BSG, BUB3, BYSL, C11orf98, C17orf75, C1QBP, C1orf35, C8orf33, CABIN1, CACYBP, CAD, CALCA, CALU, CAND1, CANX, CAPRIN1, CAPZA1, CARM1, CBX1, CBX5, CCDC47, CCT2, CCT3, CCT4, CCT5, CCT6A, CCT7, CCT8, CDAN1, CDC123, CDC42EP1, CDC5L, CDC73, CDIN1, CDIPT, CDK1, CDK16, CDK2, CDK4, CDK5, CDS2, CEP170, CEP55, CEP85, CFL1, CHAF1A, CHAF1B, CHAMP1, CHD4, CHERP, CHMP5, CHTF18, CIZ1, CKAP4, CLINT1, CLN6, CLPB, CLPX, CLTC, CMSS1, CNOT1, CNOT2, CNOT3, CNOT4, CNP, CNTROB, COASY, COPA, COPB1, COPB2, COPG1, COPZ1, COQ8A, COXFA4, CPEB4, CPNE1, CPOX, CPS1, CPSF1, CPSF3, CPSF7, CPT1A, CPVL, CRTC2, CRTC3, CSDE1, CSNK1A1, CSNK2A1, CSNK2A2, CSNK2B, CSPP1, CTBP1, CTBP2, CTNND1, CTPS1, CTSB, CYC1, CYFIP1, CYFIP2, DAD1, DAP3, DARS1, DARS2, DAXX, DBT, DCAF7, DCTN1, DCXR, DDB1, DDOST, DDX1, DDX17, DDX20, DDX21, DDX27, DDX39B, DDX3X, DDX5, DDX50, DDX6, DECR1, DERL1, DHRS4, DHRS7B, DHX15, DHX30, DHX57, DHX9, DIAPH1, DIMT1, DIS3, DLAT, DLD, DMAP1, DNAJA1, DNAJA2, DNAJA3, DNAJB2, DNAJB6, DNAJC10, DNAJC7, DNAJC9, DNM2, DOCK7, DPH6, DPM1, DSG2, DSP, DUSP3, DVL3, DYNC1H1, DYNC1LI1, DYNLL1, DYNLL2, DYNLT1, DYRK1A, EARS2, EBP, ECH1, ECHDC1, ECPAS, EDC3, EDC4, EEF1A1, EEF1D, EEF1G, EEF2, EFHD2, EFTUD2, EIF2B3, EIF2D, EIF2S1, EIF2S3, EIF3A, EIF3B, EIF3D, EIF3E, EIF3F, EIF3H, EIF4A1, EIF4E, EIF4E2, EIF4ENIF1, EIF4G1, EIF4G2, EIF5A, EIF6, ELAC2, ELAVL1, ELOVL1, EMD, ENO1, EP300, EPB41L2, EPOP, EPPK1, EPRS1, ERAL1, ERBIN, ERG28, ERLIN2, ESYT2, ETFA, EVPL, EXD2, EXOC8, EXOSC6, FAF2, FAHD1, FAHD2A, FAM168A, FAM184B, FAR1, FARSA, FARSB, FASN, FASTKD5, FAU, FBF1, FBL, FBRS, FBRSL1, FECH, FGFBP3, FIP1L1, FIS1, FKBP8, FLAD1, FLNA, FLNB, FLNC, FOXC1, FOXK1, FOXP1, FOXP2, FOXP4, FOXRED1, FTSJ3, FUCA2, G3BP1, G3BP2, G6PD, GAK, GALK1, GANAB, GAPDH, GARRE1, GARS1, GART, GBA1, GCAT, GCC2, GCDH, GCLM, GCN1, GDF9, GFM1, GFM2, GFPT1, GIGYF1, GIGYF2, GLI3, GLS, GLT8D1, GLUD1, GMPPA, GMPPB, GNAI3, GNL3, GPATCH8, GPD1L, GPRIN1, GPS2, GPSM1, GPT2, GPX1, GPX4, GRB2, GRSF1, GRWD1, GSE1, GSTK1, GTF2I, GTF3C1, GTPBP1, GTPBP4, GYS1, H1-0, H1-10, H1-2, H1-4, H2AC11, H2AC21, H2BC12, H3-3A, H3-7, H4C1, HACD2, HACD3, HADHA, HADHB, HAGH, HAT1, HAUS6, HAUS8, HAX1, HBS1L, HCFC1, HDAC1, HDAC2, HDAC3, HDAC6, HDDC2, HDHD5, HDLBP, HEATR6, HELZ, HIGD1C, HIRA, HK1, HLA-C, HLCS, HLTF, HMG20A, HNRNPA0, HNRNPA1, HNRNPA2B1, HNRNPA3, HNRNPAB, HNRNPC, HNRNPD, HNRNPF, HNRNPH1, HNRNPH2, HNRNPH3, HNRNPK, HNRNPL, HNRNPM, HNRNPR, HNRNPU, HNRNPUL1, HNRNPUL2, HP1BP3, HPS6, HSD17B10, HSD17B12, HSD17B4, HSDL2, HSP90AB1, HSPA1B, HSPA4, HSPA4L, HSPA5, HSPA8, HSPA9, HSPB1, HSPD1, HSPH1, HUWE1, IARS1, IARS2, IBA57, IDH1, IDH2, IDH3A, IDH3B, IDH3G, IFIT5, IFT172, IGF2BP1, IGF2BP3, IKBKB, ILF2, ILF3, ILK, IMMT, INTS14, INTS2, INTS6, INTS6L, IPO4, IPO9, IQCK, IRAK1, IRS4, ISYNA1, JMJD1C, JUN, KDM1A, KDM2B, KDM3A, KHDRBS1, KHSRP, KIF11, KIF2A, KIF5A, KMT2C, KPNA1, KPNA2, KPNA4, KPNB1, KRR1, KRT18, L2HGDH, LANCL1, LAP3, LARP1, LARP4B, LARP7, LARS1, LBR, LDHA, LDHB, LGALS3BP, LGMN, LMNA, LMNB1, LMNB2, LOC102724023, LPCAT1, LRPPRC, LRRC14, LRRC40, LRRC47, LSM1, LSM12, LSM14B, LTN1, LYPLA2, LYST, MAGED1, MAGED2, MAGT1, MAIP1, MAP1B, MAP2K7, MAPKAP1, MARS1, MAT2A, MATR3, MBNL1, MCCC1, MCCC2, MCM2, MCM3, MCM3AP, MCM4, MCM5, MCM6, MCM7, MCMBP, MDN1, MECOM, MED1, METTL17, MFN2, MGST3, MICOS13, MMS19, MMS22L, MPDU1, MRI1, MRPL10, MRPL12, MRPL15, MRPL17, MRPL37, MRPL40, MRPL41, MRPL44, MRPL47, MRPS17, MRPS2, MRPS23, MRPS25, MRPS31, MRPS34, MRPS35, MRPS5, MSH2, MSH6, MSTO1, MT-ATP6, MTA1, MTA2, MTCH2, MTFR1L, MTHFD1, MTHFD1L, MTHFD2, MTO1, MTREX, MYBBP1A, MYBL2, MYCBP2, MYEF2, MYH9, MYL6B, NACA, NAMPT, NAP1L1, NAP1L4, NASP, NAT10, NCAPD3, NCAPH, NCBP1, NCKAP1, NCLN, NCOA1, NCOA2, NCOA3, NCOR1, NCOR2, NDUFA13, NDUFA6, NDUFA9, NDUFB1, NDUFS1, NDUFS2, NDUFS3, NDUFS7, NDUFS8, NDUFV1, NEFL, NEK7, NKIRAS2, NKRF, NLRC5, NLRX1, NME1, NOB1, NOC2L, NOC3L, NONO, NOP14, NOP2, NOP56, NOP58, NPEPPS, NPM1, NPM3, NPTX1, NR2F1, NSF, NSUN2, NT5DC2, NTPCR, NUBP2, NUBPL, NUCLEOLIN, NUP107, NUP133, NUP153, NUP155, NUP160, NUP188, NUP205, NUP210, NUP214, NUP54, NUP62, NUP85, NUP88, NUP93, NUP98, NXF1, OAT, OBSL1, OGT, ORC3, ORC4, ORMDL1, ORMDL3, OSBPL11, OXA1L, OXNAD1, P4HB, PABPC1, PABPC4, PAICS, PAN2, PAN3, PARK7, PARP1, PARS2, PATL1, PC, PCBP1, PCBP2, PCCA, PCCB, PCF11, PCGF5, PCK2, PCMT1, PCNA, PDCD2L, PDHA1, PDHB, PDHX, PDIA6, PDK1, PDK3, PDLIM5, PDP1, PEF1, PELO, PELP1, PES1, PFAS, PFKM, PFKP, PFN2, PGM3, PGRMC1, PHB1, PHB2, PHGDH, PHLPP2, PIGK, PIK3C2A, PKM, PLEC, PLOD2, PLS3, PLXNA4, PM20D2, PML, PNMA6E, POLA2, POLD1, POLD2, POLD3, POLE2, POLR2A, POLR2H, POLRMT, POM121, POP1, PPIA, PPM1F, PPM1G, PPOX, PPP1CA, PPP1CC, PPP1R10, PPP1R13L, PPP1R7, PPP2R1A, PPP2R2A, PPP6C, PPRC1, PRADC1, PRDX1, PRDX2, PRDX6, PRKAA1, PRKDC, PRMT5, PRORP, PROSER3, PRPF19, PRPF40A, PRPF6, PRPF8, PRPS1, PRPSAP1, PRPSAP2, PRR12, PRRC2A, PRRC2B, PRRC2C, PSMA1, PSMA8, PSMB1, PSMC1, PSMC2, PSMC3, PSMC5, PSMC6, PSMD1, PSMD2, PSMD4, PSMD8, PSMD9, PSME3, PTBP1, PTCD1, PTCD3, PTDSS1, PTGR3, PTPN1, PTPN23, PTPN9, PUF60, PUM1, PUM2, PYCR1, PYCR2, PYCR3, QNG1, QSER1, RAB5C, RAB6A, RABL3, RACK1, RAE1, RAF1, RAN, RANBP2, RANGAP1, RAP2C, RARS1, RARS2, RAVER1, RAVER2, RBBP4, RBBP5, RBBP7, RBFOX1, RBM14, RBM28, RBM39, RBMS2, RBMXL2, RBPMS2, RCC2, RCN2, RCOR3, RDH10, RER1, RERE, RFC1, RFC2, RFC3, RFC4, RFC5, RHBDF2, RHOT2, RIF1, RING1, RIPK1, RMI2, RNF2, RO60, RPAP1, RPF2, RPL10, RPL10A, RPL11, RPL12, RPL13, RPL13A, RPL14, RPL15, RPL17, RPL18, RPL18A, RPL19, RPL21, RPL22, RPL23, RPL23A, RPL24, RPL26, RPL26L1, RPL27, RPL27A, RPL28, RPL29, RPL3, RPL30, RPL31, RPL32, RPL34, RPL35, RPL35A, RPL36, RPL36A, RPL37A, RPL38, RPL39, RPL4, RPL5, RPL6, RPL7, RPL7A, RPL7L1, RPL8, RPL9, RPLP0, RPLP1, RPLP2, RPN1, RPN2, RPP30, RPRD1B, RPS10, RPS11, RPS12, RPS13, RPS14, RPS15, RPS15A, RPS16, RPS17, RPS18, RPS19, RPS2, RPS20, RPS23, RPS24, RPS25, RPS26, RPS27, RPS27A, RPS28, RPS29, RPS3, RPS3A, RPS4X, RPS5, RPS6, RPS7, RPS8, RPS9, RPSA, RPTOR, RRM2B, RRP12, RRP1B, RSL1D1, RTCB, RTRAF, RTTN, RUVBL1, RUVBL2, SALL2, SAMHD1, SARS1, SASS6, SBF1, SCAF8, SCAMP3, SCD, SCO2, SCRIB, SCYL2, SDHA, SDHB, SEC11A, SEC23A, SEC23B, SEC24A, SEC24B, SEC61A1, SEC61B, SENP1, SEPTIN2, SERBP1, SERPINH1, SF3A1, SF3B1, SF3B2, SF3B3, SFPQ, SFXN1, SGK3, SH2D4B, SHMT2, SIAE, SIK2, SIK3, SIRT3, SIX4, SLAIN1, SLC16A1, SLC1A5, SLC25A1, SLC25A10, SLC25A11, SLC25A12, SLC25A13, SLC25A19, SLC25A20, SLC25A3, SLC25A4, SLC25A40, SLC25A5, SLC25A6, SLC33A1, SLC3A2, SLIRP, SMAP2, SMARCA1, SMARCA4, SMC1A, SMC3, SMC4, SMCHD1, SMG5, SMG7, SMN1, SMPD4, SMU1, SMUG1, SNAP47, SND1, SNRNP200, SNRNP70, SNRPA, SNRPA1, SNRPB, SNRPB2, SNRPD1, SNRPD3, SNRPE, SNX4, SOWAHA, SPCS3, SPTAN1, SRCIN1, SRGAP1, SRM, SRP14, SRPK2, SRPRB, SRR, SRSF10, SRSF3, SRSF4, SRSF8, SRSF9, SSB, SSBP1, SSH1, SSR1, SSR3, SSR4, SSRP1, STAU1, STK3, STOML2, STRAP, STT3A, SUCLA2, SUCLG1, SUCLG2, SUGP2, SUN2, SUPT16H, SURF4, SYNCRIP, SYNGR1, TAB1, TAF4, TAF5, TARDBP, TARS1, TARS2, TBCD, TBL1XR1, TBX3, TCF12, TCOF1, TCP1, TECR, TELO2, TEX10, TFB2M, TFRC, TGFB1I1, THOC2, TIAL1, TIMM13, TIMM23, TIMM44, TIMM50, TIMMDC1, TIPRL, TLE4, TLK1, TLK2, TM9SF3, TMCO1, TMED10, TMED9, TMEM161A, TMEM177, TMEM209, TMEM33, TMPO, TNIP1, TNRC18, TNRC6A, TNRC6B, TONSL, TOP1, TOP3A, TP53, TPP1, TPR, TRA2A, TRA2B, TRABD, TRAP1, TRIM28, TRIM4, TRIM72, TRIP13, TRMT10C, TRMT2A, TUBA1A, TUBA4A, TUBB, TUBB2A, TUBB2B, TUBB4A, TUBB4B, TUBB6, TUBG1, TUBGCP2, TUFM, TUT4, TXN, U2AF2, U2SURP, UBAP2, UBAP2L, UBE3C, UBN1, UBN2, UBR5, UBXN1, UCK2, UFL1, UGDH, UGGT1, UHRF2, UMPS, UNC45A, UPF1, UQCR10, UQCRC2, URGCP, USP10, USP7, UTRN, VDAC1, VDAC2, VDAC3, VIM, VPS13C, VPS4A, VWA8, WDCP, WDFY3, WDR18, WDR36, WDR5, WDR6, WDR75, WIZ, WNK1, WNT1, XIAP, XPO1, XPOT, XRCC3, XRCC6, XRN1, XRN2, YARS2, YBX1, YBX3, YES1, YIPF3, YLPM1, YME1L1, YTHDC2, YTHDF1, YTHDF2, YTHDF3, YWHAE, YWHAQ, YY1, ZC3HAV1, ZEB2, ZFHX4, ZFR, ZIC2, ZMYM1, ZNF24, ZNF503, ZNF629, ZNF703

Column: mmc1.xlsx-Soluble_fraction-Prey
Caption: Supplementary Table S1
Genes (1101): AAAS, AAMP, AARS2, AASDHPPT, AASS, ABCB7, ABCD3, ABCF2, ABCF3, ABHD12, ABI1, ACAA2, ACACA, ACACB, ACAD11, ACAD9, ACADM, ACADSB, ACADVL, ACLY, ACOT2, ACOT9, ACSF3, ACSL3, ACTC1, ACTR1B, ADAR, ADGRV1, ADSS2, AFG2A, AFG3L2, AGK, AGPS, AHCYL2, AHSA1, AIFM1, AK6, AKAP12, AKAP8L, ALDH18A1, ALDH1B1, ALDH1L2, ALDH2, ALDH3A2, ALDH5A1, ALDH7A1, ALG1, ALG6, ALYREF, AMOT, ANKLE2, ANKRD17, ANKRD52, ANXA2, AP2B1, AP2M1, ARAF, ARF4, ARGLU1, ARHGEF2, ARL1, ARL6IP4, ASF1A, ATAD3A, ATAD3B, ATP11A, ATP1A1, ATP1B3, ATP2A2, ATP2B1, ATP2C1, ATP5F1A, ATP5F1B, ATP5F1C, ATP5PB, ATP5PO, ATXN2L, AUP1, AURKA, AURKB, B4GAT1, BAG2, BAG5, BANF1, BAZ1B, BCAS4, BCKDHA, BCLAF1, BLM, BOLA2, BRCA1, BRCC3, BSG, BTAF1, BUB3, BZW1, C1QBP, C1orf35, CACYBP, CAD, CAND1, CAND2, CANX, CAPN1, CAPRIN1, CAPZA1, CAPZB, CARM1, CBS, CBX3, CCDC27, CCDC47, CCNB1, CCT2, CCT3, CCT4, CCT5, CCT6A, CCT7, CCT8, CDC45, CDC5L, CDIPT, CDK1, CDK4, CDK5, CDK5RAP1, CENPF, CEP170, CEPT1, CFL1, CHAF1B, CHCHD3, CHD1L, CHD4, CHEK1, CHERP, CHP1, CIAO1, CKAP4, CKAP5, CLN6, CLPB, CLPX, CLTC, CLUH, CNN3, CNOT1, CNP, COPA, COPB1, COPB2, COPG1, COQ6, COQ8A, COQ8B, COX15, COX4I1, COX5A, COXFA4, CPNE7, CPS1, CPSF2, CPSF3, CPT1A, CPT2, CRKL, CRTC2, CS, CSDE1, CSE1L, CSK, CSRP2, CSTB, CTBP1, CTBP2, CTDSPL2, CTNNB1, CTNND1, CTPS1, CTSB, CTTN, CYC1, CYFIP1, CYFIP2, D2HGDH, DAP3, DARS1, DARS2, DBN1, DBT, DCAF7, DCP2, DCTN1, DCTN2, DDB1, DDOST, DDX1, DDX17, DDX20, DDX21, DDX39B, DDX3X, DDX41, DDX46, DDX5, DDX54, DDX6, DGKG, DHCR24, DHCR7, DHPS, DHRS7B, DHTKD1, DHX15, DHX30, DHX9, DIO3, DIS3, DKC1, DLAT, DLD, DLST, DMAC2, DNAJA1, DNAJA2, DNAJA3, DNAJB11, DNAJB12, DNAJB6, DNAJC10, DNAJC7, DNAJC9, DOCK7, DPM1, DSP, DUT, DYNC1H1, DYNLL1, DYNLRB2, EARS2, EBP, ECH1, EEF1A1, EEF1B2, EEF1G, EEF2, EFHD2, EFTUD2, EI24, EIF2S1, EIF2S3, EIF3E, EIF3I, EIF4A1, EIF4A3, EIF4B, EIF4E, EIF4G1, EIF5A, ELAC2, ELAVL1, ELP1, ELP6, EMD, ENO1, EPRS1, ERAL1, ERH, ERLIN1, ERLIN2, ESYT2, ETFA, ETFB, EWSR1, EXOC4, EXOC7, FAF2, FAHD1, FAM120A, FAM184B, FANCI, FAR1, FARSA, FARSB, FASN, FASTKD1, FASTKD2, FASTKD3, FASTKD4, FASTKD5, FAU, FBL, FBXL6, FDFT1, FDXR, FEN1, FKBP8, FLNA, FLNB, FLNC, FN3KRP, FNDC3A, FOXK1, FOXRED1, FPGS, FUS, FXR2, G3BP1, G3BP2, GAK, GALK1, GALNT1, GANAB, GAPDH, GAPVD1, GARS1, GART, GATB, GCAT, GCDH, GCLM, GCN1, GFM1, GFM2, GFPT1, GLO1, GLUD1, GMDS, GMPPA, GMPPB, GMPS, GNA12, GNAI2, GNB1, GNB1L, GPRASP2, GPT2, GPX4, GRB2, GRPEL1, GRWD1, GSPT1, GSR, GTPBP10, GTPBP3, GTPBP6, GTPBP8, H1-0, H1-10, H1-2, H1-3, H1-4, H2AC11, H2AC21, H2AC6, H2AZ1, H2BC11, H2BC12, H3-3A, H3-7, H4C1, HACD3, HADHA, HADHB, HAGH, HAT1, HAX1, HBS1L, HDAC2, HDDC2, HDHD5, HECTD3, HELZ, HEMK1, HK1, HK2, HLA-A, HLA-B, HLA-C, HLCS, HLTF, HM13, HMOX2, HNRNPA0, HNRNPA1, HNRNPA2B1, HNRNPA3, HNRNPAB, HNRNPC, HNRNPD, HNRNPDL, HNRNPF, HNRNPH1, HNRNPK, HNRNPL, HNRNPM, HNRNPR, HNRNPU, HNRNPUL1, HP1BP3, HPRT1, HSD17B10, HSD17B11, HSD17B12, HSD17B4, HSDL2, HSP90AA1, HSP90AB1, HSPA1B, HSPA5, HSPA8, HSPA9, HSPB1, HSPBP1, HSPD1, HSPH1, IARS1, IARS2, IBA57, ICMT, IDH1, IDH2, IDH3A, IDH3B, IDH3G, IDI1, IGF2BP1, IGF2BP3, IGF2R, IGSF9B, IKBKB, ILF2, ILF3, ILKAP, IMMT, IMPA1, IMPDH2, INTS11, IP6K3, IPO4, IPO5, IPO8, IPO9, IQCN, IRAK1, IRS4, ISOC2, KARS1, KCTD12, KDM1A, KEAP1, KHDRBS1, KHSRP, KIAA1671, KPNA1, KPNA2, KPNA3, KPNA4, KPNB1, KRT18, KRTAP13-1, L2HGDH, LANCL1, LANCL2, LARP1, LARS1, LARS2, LBR, LDHA, LDHB, LEMD2, LGALS3BP, LIMA1, LMNA, LMNB1, LPCAT1, LRPPRC, LRRC47, LRRC59, LSM12, LUC7L2, LYST, MACROH2A1, MACROH2A2, MAD2L1, MAGED1, MAGED2, MAIP1, MAP2K3, MAP2K7, MAP4, MAPK1, MARK1, MARS1, MAT2A, MATR3, MAZ, MCCC1, MCCC2, MCM3, MCM4, MCM5, MCM6, MCM7, MCMBP, MDC1, MDH2, MDN1, METAP2, MFN2, MGME1, MID1, MID1IP1, MIF, MINDY4B, MIPEP, MLEC, MMS19, MOGS, MORC2, MOV10, MPDU1, MPP2, MPST, MRE11, MRPL12, MRPL28, MRPL37, MRPS2, MRPS22, MRPS26, MRPS27, MRPS28, MRPS31, MRPS34, MSH2, MSH6, MTCH2, MTDH, MTG2, MTHFD1, MTHFD1L, MTHFD2, MTIF2, MYBBP1A, MYH9, MYL12B, MYL6, MYLK, NACC1, NAMPT, NAP1L1, NAT10, NAV1, NCKAP1, NCLN, NCSTN, NDUFA10, NDUFA13, NDUFA8, NDUFA9, NDUFS1, NDUFS2, NDUFS3, NDUFS7, NEFL, NKIRAS2, NKRF, NMD3, NME2, NOB1, NONO, NOP2, NOSIP, NPEPPS, NPM1, NSUN2, NT5DC2, NTMT1, NTPCR, NUBPL, NUCLEOLIN, NUDC, NUDT19, NUFIP2, NUMA1, NUP107, NUP133, NUP155, NUP160, NUP188, NUP205, NUP210, NUP214, NUP54, NUP62, NUP88, NUP93, NUP98, OAT, OBI1, OGDH, OPA1, ORC2, OTULIN, OXA1L, P4HB, PABPC1, PABPC4, PACSIN1, PAICS, PARK7, PARP1, PARP2, PARS2, PC, PCBP1, PCBP2, PCCA, PCCB, PCID2, PCK2, PCMT1, PCNA, PDCD6, PDCL, PDHA1, PDHB, PDHX, PDK3, PDLIM7, PDPR, PEF1, PELO, PEX3, PFAS, PFKFB3, PFKL, PFKM, PFKP, PFN2, PGAM5, PGM3, PGRMC1, PHB1, PHB2, PHGDH, PHKG2, PKM, PLD3, PLEC, PLK1, PLOD1, PLOD2, PLS3, PM20D2, PML, PMPCB, PNPT1, POLD1, POLD3, POLDIP2, POLG, POLR2A, POLR2B, POP5, PORCN, POTEF, PPA2, PPFIA1, PPIA, PPM1F, PPM1G, PPOX, PPP1CA, PPP1CB, PPP1CC, PPP2R1A, PPP2R2A, PPP6C, PPP6R3, PPT1, PRC1, PRDX1, PRDX2, PRDX3, PRDX6, PREB, PRKAA1, PRKAG1, PRKDC, PRMT1, PROCR, PRORP, PRPF40A, PRPF8, PRPS1, PRPSAP2, PSMA3, PSMA4, PSMA5, PSMA8, PSMB4, PSMB6, PSMC2, PSMC4, PSMC5, PSMC6, PSMD3, PSMD7, PSMD8, PSME2, PSME3, PSMF1, PSPC1, PTBP1, PTCD3, PTDSS1, PTPN1, PTPN9, PUF60, PUM1, PXMP2, PYCR1, PYCR2, PYCR3, QARS1, QKI, QTRT2, RAB13, RAB14, RAB29, RAB5C, RABL3, RACK1, RAD50, RAE1, RAN, RANBP1, RANBP2, RANGAP1, RAP1B, RARS1, RARS2, RBBP7, RBM14, RBM22, RBM25, RBM28, RBM39, RBM4, RBMS2, RBMX, RCC2, RCN1, RCN2, RDH10, RFC3, RFC4, RFC5, RFT1, RHBDD2, RHOT1, RHOT2, RIF1, RMI1, RNF138, RNF170, RNPS1, RPA1, RPA2, RPA3, RPL10, RPL10A, RPL11, RPL12, RPL13, RPL13A, RPL14, RPL15, RPL17, RPL18, RPL18A, RPL19, RPL21, RPL22, RPL23, RPL23A, RPL24, RPL26, RPL27, RPL27A, RPL28, RPL29, RPL3, RPL30, RPL31, RPL32, RPL35, RPL35A, RPL36, RPL36A, RPL36AL, RPL37, RPL38, RPL39, RPL4, RPL5, RPL6, RPL7, RPL7A, RPL8, RPL9, RPLP0, RPLP2, RPN1, RPN2, RPS10, RPS11, RPS12, RPS13, RPS14, RPS15, RPS15A, RPS16, RPS17, RPS18, RPS19, RPS2, RPS20, RPS23, RPS24, RPS25, RPS26, RPS27, RPS27A, RPS28, RPS3, RPS3A, RPS4X, RPS5, RPS6, RPS7, RPS8, RPS9, RPSA, RRBP1, RRM1, RRP12, RRP1B, RSAD1, RTCB, RTRAF, RUVBL1, RUVBL2, S100A9, SACK1H, SAE1, SAMHD1, SARS1, SARS2, SCAMP3, SCO1, SCO2, SCRIB, SDF4, SDHA, SDHB, SDR39U1, SEC16A, SEC22B, SEC23IP, SEC61A1, SEC61B, SEC63, SEPTIN7, SERBP1, SERPINH1, SF3A1, SF3A3, SF3B1, SF3B3, SFPQ, SFXN1, SFXN2, SFXN4, SHMT2, SKIC3, SKIC8, SLC16A1, SLC1A5, SLC25A1, SLC25A10, SLC25A11, SLC25A12, SLC25A13, SLC25A15, SLC25A19, SLC25A20, SLC25A21, SLC25A22, SLC25A24, SLC25A3, SLC25A4, SLC25A5, SLC25A6, SLC38A1, SLC3A2, SLC7A6, SLIRP, SLK, SMARCA5, SMC1A, SMC2, SMC3, SMC4, SMN1, SMPD4, SMYD2, SND1, SNRNP200, SNRNP70, SNRPA, SNRPB, SNRPC, SNRPD1, SNRPD3, SNW1, SORT1, SOWAHA, SPART, SPTLC1, SPTLC2, SRPK2, SRPRA, SRPRB, SRRM1, SRRM2, SRSF1, SRSF11, SRSF6, SRSF7, SSH1, SSR1, SSR3, SSR4, SSRP1, STAT1, STAT3, STAU2, STK26, STK39, STRAP, STT3A, STX17, SUCLA2, SUCLG1, SUCLG2, SUPT16H, SUV39H2, SV2A, SYNCRIP, TAF6, TARDBP, TARS2, TBC1D4, TBK1, TBL2, TCOF1, TCP1, TECR, TELO2, TFRC, THOC3, TIMM23, TIMM44, TIMM50, TIMMDC1, TIPRL, TLK1, TLK2, TM9SF1, TM9SF3, TMCO1, TMED1, TMED10, TMED5, TMED9, TMEM184B, TMEM209, TMEM33, TMEM43, TMEM70, TMEM9B, TMLHE, TMPO, TMUB1, TMX1, TNRC6A, TNRC6B, TNS2, TOP1, TOP2A, TOP2B, TOP3A, TOR1AIP1, TOR1AIP2, TP53, TP53BP1, TRABD, TRAFD1, TRAM1, TRAP1, TRAPPC5, TRIM25, TRIM28, TRIM72, TRIP12, TRIP13, TRIR, TSLIG3A, TST, TTC4, TTK, TTLL4, TUBA1C, TUBA4A, TUBB, TUBB2A, TUBB2B, TUBB3, TUBB4A, TUBB4B, TUBB6, TUBG1, TUFM, TXN, U2AF2, UBA1, UBA5, UBAC2, UBAP2L, UBIAD1, UBR5, UBXN1, UCK2, UGDH, UMOD, UMPS, UNC13B, UNC45A, UPF1, UQCRC1, UQCRC2, USP10, USP22, USP7, USP9Y, VAPA, VAPB, VARS2, VDAC1, VDAC2, VDAC3, VIM, VPS35, VPS4A, VPS4B, VPS51, VWA8, WARS1, WASF1, WASF2, WDR18, WDR59, WDR6, XPO1, XPOT, XRCC4, XRCC5, XRCC6, XRN1, XRN2, YARS2, YBX1, YIPF5, YME1L1, YPEL4, YTHDF2, YWHAB, YWHAE, YWHAQ, YWHAZ, YY1, ZC3H14, ZC3HAV1, ZC3HAV1L, ZNF703, ZNG1F, ZZEF1

Column: mmc1.xlsx-Chromatin_fraction-Prey
Caption: Supplementary Table S1
Genes (1460): AAAS, AATF, ABCD3, ABCE1, ABCF2, ABCF3, ABI1, ABT1, ACACA, ACACB, ACADM, ACADSB, ACIN1, ACP1, ACSL3, ACTC1, ACTL6A, ACTR8, ADAD2, ADAR, ADNP, ADNP2, ADSL, AFG2A, AFG3L2, AGK, AHCTF1, AHSA1, AIFM1, AKAP17A, AKAP8, AKAP8L, ALDH1B1, ALDH3A2, ALG1, ALG6, ALYREF, AMOT, ANAPC1, ANAPC10, ANAPC16, ANAPC2, ANAPC4, ANAPC5, ANAPC7, ANKLE2, ANKRD13D, ANLN, ANXA2, AP2A1, AP2B1, APOBEC3B, APRT, AQR, ARF3, ARF4, ARGLU1, ARHGAP45, ARID1A, ARID1B, ARID2, ARID3A, ARID3B, ARL1, ARPC3, ASB3, ASF1A, ASH2L, ATAD1, ATAD3A, ATAD3B, ATAD5, ATP1A1, ATP2A2, ATP2B2, ATP2C1, ATP5F1A, ATP5F1B, ATP5F1C, ATP5MK, ATP6V1H, ATRX, ATXN2L, AUP1, AURKB, BAG2, BANF1, BAZ1A, BAZ1B, BAZ2A, BCAP31, BCAS2, BCL7A, BCL7C, BCLAF1, BCOR, BCORL1, BLM, BLTP3B, BMS1, BOLA2, BOP1, BPTF, BRAP, BRCC3, BRD4, BRD7, BRD9, BRIX1, BSG, BTAF1, BUB3, BUD31, BYSL, C1QBP, C1orf35, CABIN1, CACNB1, CACYBP, CAD, CANX, CAPRIN1, CAPZA1, CARS1, CBR3, CBS, CBX2, CBX3, CBX5, CBX8, CCAR1, CCDC137, CCDC47, CCDC81, CCDC86, CCNB1, CCNT1, CCT2, CCT3, CCT4, CCT5, CCT6A, CCT7, CCT8, CD101, CD2BP2, CDC16, CDC20, CDC23, CDC27, CDC40, CDC5L, CDC7, CDC73, CDCA8, CDIPT, CDK1, CDK11B, CDK2, CDK5, CDK5RAP2, CDK9, CEBPZ, CECR2, CENPB, CENPF, CENPM, CENPP, CEPT1, CFAP20, CFL1, CGGBP1, CHAF1A, CHAF1B, CHAMP1, CHCHD3, CHCHD6, CHD1L, CHD4, CHD6, CHD7, CHD8, CHEK1, CHERP, CHMP1A, CHMP2A, CHMP2B, CHMP4A, CHMP4B, CHMP6, CHORDC1, CHTOP, CINP, CIZ1, CKAP2, CKAP4, CKAP5, CLPX, CLSPN, CLTC, CMAS, CNIH4, CNNM3, CNP, COIL, COMTD1, COPA, COPB1, COPB2, COPG1, CORO1C, COX15, COX5A, COX6C, COX7A2, COXFA4, CPSF1, CPSF2, CPSF3, CPSF7, CREB1, CRKL, CRNKL1, CSDE1, CSK, CSNK1E, CSNK2B, CSRP2, CSTB, CSTF1, CSTF2T, CSTF3, CTBP1, CTBP2, CTCF, CTDSPL2, CTNNB1, CTNND1, CTPS1, CTR9, CTTN, CUL4B, CUL5, CUX1, CWC15, CWC22, CWF19L1, CYC1, CYFIP1, CYFIP2, DAAM1, DACH1, DARS2, DBT, DCAF13, DCAF7, DCUN1D4, DDB1, DDOST, DDX1, DDX10, DDX17, DDX18, DDX20, DDX21, DDX23, DDX24, DDX27, DDX39A, DDX39B, DDX3X, DDX41, DDX42, DDX46, DDX47, DDX5, DDX51, DDX52, DDX54, DDX56, DEK, DENR, DGKE, DHCR24, DHCR7, DHRS7B, DHX15, DHX30, DHX37, DHX8, DHX9, DIDO1, DIMT1, DIS3, DKC1, DLD, DLGAP5, DLST, DMAP1, DNAAF5, DNAJA1, DNAJA2, DNAJB6, DNAJC10, DNAJC11, DNAJC7, DNM2, DNMT1, DNMT3A, DNTTIP2, DOCK7, DOK1, DPF2, DPM1, DR1, DSG2, DSN1, DSP, DUT, DYNC1H1, DYNLL1, EBNA1BP2, EBP, ECH1, EED, EEF1A1, EEF1G, EEF2, EFHD2, EFTUD2, EHMT1, EHMT2, EI24, EIF2AK2, EIF3A, EIF3D, EIF3F, EIF4A1, EIF4A3, EIF4E, EIF4E2, EIF5A, EIF5B, EIF6, ELAC2, ELAVL1, EMD, EMSY, ENO1, EP400, EPRS1, ERH, ERLIN2, ESPL1, ESYT2, ETFA, EWSR1, EXOSC1, EXOSC10, EXOSC2, EXOSC3, EXOSC4, EXOSC5, EXOSC6, EXOSC9, EZH2, FAF2, FAHD1, FAM133B, FAR1, FARSA, FARSB, FASN, FASTKD2, FASTKD4, FAU, FBL, FHL2, FIP1L1, FKBP8, FLNC, FLOT1, FLOT2, FN3KRP, FOXC1, FOXK1, FOXP1, FOXP2, FOXRED1, FTSJ3, FUBP1, FUBP3, FUS, FXR1, G3BP1, G3BP2, G6PD, GALK1, GAPDH, GART, GATAD2A, GATAD2B, GCC2, GEMIN4, GEMIN5, GGT7, GHDC, GK, GLE1, GLUD1, GLYR1, GMPS, GNAI3, GNAS, GNB1, GNB1L, GNL2, GNL3, GPX1, GPX4, GRB2, GSPT2, GSR, GSTM3, GSTP1, GTF2H2, GTF2I, GTF3C1, GTF3C3, GTF3C4, GTF3C5, GTPBP4, GULP1, H1-0, H1-2, H1-3, H1-4, H2AC21, H2AC4, H2AC7, H2AX, H2AZ1, H2BC12, H2BC26, H2BC5, H3-3A, H3-7, H4C1, HACD3, HADHA, HADHB, HAT1, HAUS1, HCFC1, HDAC1, HDAC2, HDAC3, HDGF, HDGFL3, HEATR1, HELLS, HELZ, HIC2, HIGD1A, HIRA, HK1, HLA-A, HLA-C, HLTF, HM13, HMGA1, HMGN2, HMGN3, HMGXB4, HNRNPA0, HNRNPA1, HNRNPA2B1, HNRNPA3, HNRNPAB, HNRNPC, HNRNPD, HNRNPDL, HNRNPF, HNRNPH1, HNRNPH2, HNRNPH3, HNRNPK, HNRNPL, HNRNPLL, HNRNPM, HNRNPR, HNRNPU, HNRNPUL1, HNRNPUL2, HOXA10, HOXA5, HOXB9, HOXD13, HP1BP3, HS2ST1, HSD17B10, HSD17B11, HSD17B12, HSD17B4, HSDL2, HSP90AB1, HSPA1B, HSPA5, HSPA8, HSPA9, HSPB1, HSPD1, HSPG2, HSPH1, IARS1, IBA57, ICAM5, ICMT, IDH2, IDH3B, IGF2BP1, IGF2BP3, IK, ILF2, ILF3, ILK, ILKAP, IMMT, IMP3, IMPDH2, INA, INCENP, ING3, INTS1, INTS10, INTS11, INTS13, INTS14, INTS2, INTS3, INTS5, INTS6L, INTS7, INTS8, IPO4, IPO5, IPO7, IPO9, IRS4, ISOC1, ISOC2, IWS1, JPT2, JUN, JUP, KANSL3, KAT14, KAT6A, KDM1A, KDM1B, KDM2A, KDM5B, KDM6A, KHDRBS1, KHSRP, KIAA2013, KIF20A, KIF20B, KIF22, KIF23, KIF2C, KIF4A, KIF5A, KLHDC4, KLHL1, KMT2A, KMT2D, KPNA1, KPNA2, KPNA3, KPNB1, KRI1, KRR1, KRT18, LAMB3, LANCL2, LARP7, LAS1L, LBR, LDB1, LDHA, LDHB, LEMD2, LIG3, LIMA1, LIMK1, LIX1, LMF2, LMNA, LMNB1, LMNB2, LOC102724594, LPCAT1, LRPPRC, LRRC41, LRRC47, LRRC59, LRRC9, LRRN3, LRWD1, LSM12, LUC7L2, LUC7L3, LYAR, LYN, LYST, MACROH2A1, MACROH2A2, MAD2L1, MAD2L2, MAGED1, MAGED2, MAGOHB, MAGT1, MAIP1, MAK16, MAP1B, MAP3K3, MAP4, MAPK1, MAPKAPK2, MAT2A, MATR3, MAU2, MAZ, MBD1, MBD3, MBIP, MCCC1, MCCC2, MCM3, MCM3AP, MCM4, MCM5, MCM6, MCM7, MCU, MDC1, MDN1, MECP2, MED17, MEN1, METAP1, METAP2, MGA, MGST3, MID1, MIF, MIS18A, MKI67, MLF2, MMS22L, MORC3, MORF4L1, MPHOSPH10, MPHOSPH8, MRE11, MRGBP, MRPL39, MRPS34, MRTO4, MSH2, MSH3, MSH6, MSI1, MT-CO2, MT-CO3, MTA1, MTA2, MTA3, MTCH1, MTCH2, MTF2, MTHFD1, MTHFD1L, MTNAP1, MTREX, MTX2, MUL1, MYBBP1A, MYC, MYD88, MYH10, MYH9, MYL6, MYO1B, MYO1D, MYSM1, NAA40, NACA, NAMPT, NAP1L1, NAT10, NBN, NCAPD2, NCAPH, NCBP1, NCBP3, NCKAP1, NCLN, NCOA5, NCOA6, NDC1, NDUFA10, NDUFA11, NDUFA12, NDUFA13, NDUFA5, NDUFA7, NDUFA8, NDUFA9, NDUFB10, NDUFS1, NDUFS2, NDUFS7, NDUFV1, NDUFV2, NEFL, NEK6, NEMP1, NFYC, NGDN, NHP2, NIFK, NIP7, NIPBL, NKRF, NLE1, NME1, NME2, NOC2L, NOC3L, NOC4L, NOL10, NOL11, NOL6, NOL7, NOL8, NOL9, NOLC1, NOM1, NONO, NOP14, NOP16, NOP2, NOP56, NOP58, NOSIP, NPEPPS, NPM1, NPM3, NPTX1, NSD2, NSL1, NTHL1, NTMT1, NTPCR, NUCLEOLIN, NUDC, NUDT16L1, NUDT21, NUMA1, NUP107, NUP133, NUP153, NUP155, NUP160, NUP188, NUP205, NUP214, NUP50, NUP62, NUP85, NUP88, NUP93, NUP98, NVL, NXF1, OAT, OBSL1, OCIAD1, OGT, OPA1, ORC2, ORC3, ORC5, OTUB1, PABPC1, PABPN1, PAF1, PAICS, PAK1IP1, PARK7, PARP1, PAX6, PAXBP1, PAXIP1, PAXX, PBRM1, PBX1, PC, PCBP1, PCBP2, PCCA, PCCB, PCGF1, PCGF2, PCGF6, PCID2, PCMT1, PCNA, PCYOX1, PDCD11, PDHB, PDIA6, PDS5A, PDS5B, PDXDC1, PEF1, PELO, PELP1, PES1, PFKM, PFKP, PFN2, PGAM5, PGRMC1, PHB1, PHB2, PHC2, PHF3, PHF5A, PHF6, PHF8, PHGDH, PHKA2, PIGT, PKM, PKP2, PLEC, PLK1, PLOD1, PLPBP, PLRG1, PLS3, PMF1, PML, PMPCB, PNN, PNO1, POGZ, POLDIP3, POLE, POLR1A, POLR1B, POLR1C, POLR1E, POLR2A, POLR2B, POLR2C, POLR2E, POLR3A, POM121, PPA2, PPAN, PPHLN1, PPIA, PPIL1, PPIL2, PPM1F, PPP1CA, PPP1CB, PPP1CC, PPP1R7, PPP2CB, PPP2R1A, PPP2R2D, PPP2R5D, PPP6C, PPP6R2, PRC1, PRDX1, PRDX2, PRDX3, PRDX4, PRDX6, PRKDC, PRORP, PRP4K, PRPF19, PRPF3, PRPF38B, PRPF4, PRPF40A, PRPF6, PRPF8, PRPH, PRPS2, PSIP1, PSMC1, PSMD2, PSME3, PSMF1, PSPC1, PTBP1, PTBP3, PTDSS1, PTPN1, PUF60, PUM1, PUM3, PWP1, PWP2, PYCR2, QRICH1, QSER1, RAB14, RAB18, RAB1A, RAB3C, RAB9A, RAC2, RACGAP1, RACK1, RAD21, RAD50, RAD51, RAE1, RAI1, RALY, RAN, RANBP1, RANBP2, RANGAP1, RARS1, RBBP4, RBBP5, RBBP6, RBBP7, RBFOX1, RBM10, RBM11, RBM12B, RBM14, RBM15, RBM17, RBM22, RBM25, RBM26, RBM28, RBM34, RBM39, RBM4, RBM42, RBM5, RBM8A, RBMS1, RBMX, RBPJ, RCC1, RCC2, RCL1, RCN2, RCOR3, RDH10, REXO4, RFC2, RFC3, RFC4, RFC5, RFX1, RGPD8, RHOT1, RHOT2, RIF1, RING1, RLIG1, RMDN3, RMI1, RMI2, RMND1, RMP64, RNF114, RNF138, RNF170, RNF2, RNPS1, RP1, RPA1, RPA2, RPF1, RPF2, RPL10, RPL10A, RPL11, RPL12, RPL13, RPL13A, RPL14, RPL15, RPL17, RPL18, RPL18A, RPL19, RPL21, RPL22, RPL23, RPL23A, RPL24, RPL26, RPL27, RPL27A, RPL28, RPL29, RPL3, RPL30, RPL31, RPL32, RPL34, RPL35, RPL35A, RPL36, RPL37, RPL38, RPL39, RPL4, RPL5, RPL6, RPL7, RPL7A, RPL7L1, RPL8, RPL9, RPLP0, RPLP2, RPN1, RPN2, RPP30, RPRD1A, RPRD1B, RPRD2, RPS11, RPS12, RPS13, RPS14, RPS15A, RPS16, RPS17, RPS18, RPS19, RPS2, RPS20, RPS23, RPS24, RPS25, RPS26, RPS27, RPS27A, RPS28, RPS3, RPS3A, RPS4X, RPS5, RPS6, RPS7, RPS8, RPS9, RPSA, RRAS2, RREB1, RRP1, RRP12, RRP15, RRP1B, RRP8, RRP9, RRS1, RSF1, RSL1D1, RSL24D1, RTCB, RTRAF, RUVBL1, RUVBL2, SAFB, SAFB2, SALL2, SAMHD1, SAMM50, SAP130, SAP18, SART1, SATB2, SCAF4, SCAF8, SCAMP2, SCML2, SCO1, SCRIB, SDF2, SDHA, SDHB, SEC11A, SEC61A1, SEC61A2, SEC61B, SEH1L, SENP3, SERBP1, SERPINB6, SERPINH1, SETD2, SETX, SF1, SF3A1, SF3A2, SF3A3, SF3B1, SF3B2, SF3B3, SF3B4, SF3B5, SF3B6, SFPQ, SFSWAP, SFXN1, SFXN4, SH3GL1, SHMT2, SIN3A, SIX2, SKP1, SLC16A1, SLC16A10, SLC1A5, SLC25A1, SLC25A10, SLC25A11, SLC25A12, SLC25A13, SLC25A22, SLC25A25, SLC25A3, SLC25A4, SLC25A5, SLC25A6, SLC27A4, SLC2A1, SLC30A7, SLC38A1, SLC3A2, SLTM, SMARCA1, SMARCA4, SMARCA5, SMARCB1, SMARCC1, SMARCC2, SMARCD1, SMARCD2, SMARCE1, SMC1A, SMC2, SMC3, SMC4, SMC6, SMCHD1, SMNDC1, SMPD4, SMU1, SND1, SNRNP200, SNRNP40, SNRNP70, SNRPA, SNRPA1, SNRPB, SNRPB2, SNRPC, SNRPD1, SNRPD2, SNRPD3, SNU13, SNW1, SON, SOX21, SPATA31C2, SPCS3, SPEN, SPIN1, SPTLC1, SPTLC2, SQSTM1, SRCAP, SRP14, SRPRB, SRRM1, SRRT, SRSF1, SRSF10, SRSF11, SRSF2, SRSF3, SRSF5, SRSF6, SRSF7, SRSF9, SSR1, SSR3, SSR4, SSRP1, STAB2, STAG1, STAG2, STAM, STAU1, STK11IP, STOML2, STRAP, STRBP, STT3A, SUGP2, SUN1, SUN2, SUPT16H, SUPT5H, SUPT6H, SUZ12, SV2A, SYMPK, SYNCRIP, SYNE1, SYNE2, TAF1, TAF15, TAF4, TAF5, TAF6, TAF9B, TAGLN2, TARDBP, TARS1, TARS2, TASOR, TASOR2, TBL1X, TBL3, TBPL2, TBX3, TCERG1, TCF12, TCF7L2, TCOF1, TCP1, TECR, TEX10, TEX30, TFAM, TFAP4, TFIP11, TFRC, THOC1, THOC2, THOC3, THOC5, THOC6, THRAP3, TIAL1, TIMELESS, TIMM17A, TIMM17B, TIMM23, TIMM50, TIMMDC1, TK1, TLCD3A, TLK2, TM9SF1, TM9SF3, TMCO1, TMED10, TMEM11, TMEM160, TMEM165, TMEM201, TMEM205, TMEM209, TMEM214, TMEM33, TMEM43, TMEM9B, TMPO, TNIP2, TNRC6A, TOMM20, TOMM22, TOMM40, TOMM5, TONSL, TOP1, TOP2A, TOP2B, TOP3A, TOR1AIP1, TP53, TP53BP1, TPR, TPX2, TRA2A, TRA2B, TRABD, TRAF4, TRAF7, TRAM1, TRIM24, TRIM25, TRIM27, TRIM28, TRIM33, TRIP12, TRIP13, TRIR, TRPV3, TRRAP, TSLIG3A, TTC12, TTC4, TTF2, TUBA1C, TUBB, TUBB2A, TUBB2B, TUBB4A, TUBB6, TUBG1, TUFM, TXLNA, TXN, U2AF2, U2SURP, UBE2D3, UBE2G2, UBE2L3, UBIAD1, UBP1, UCK1, UFC1, UHRF1, UNC13D, UNC45A, UPF1, UQCR10, UQCRC1, UQCRC2, UQCRQ, URB1, URB2, USP10, USP17L13, USP39, USP48, USP7, UTP14A, UTP15, UTP18, UTP20, UTP25, UTP3, UTP4, UTP6, VAPA, VAPB, VDAC1, VDAC2, VDAC3, VIM, VIRMA, VPS25, VPS4A, VRK2, WAPL, WARS1, WBP11, WDHD1, WDR12, WDR18, WDR3, WDR33, WDR36, WDR43, WDR45B, WDR46, WDR5, WDR6, WDR74, WDR75, WDR77, WDR89, WIZ, WTAP, XAB2, XPO1, XPOT, XRCC1, XRCC5, XRCC6, XRN2, YBX1, YEATS2, YEATS4, YES1, YLPM1, YRDC, YTHDC1, YTHDF1, YTHDF2, YWHAE, YWHAZ, YY1, ZBTB10, ZBTB33, ZC3H11A, ZC3H13, ZC3H14, ZC3H18, ZC3HAV1, ZC3HAV1L, ZCCHC9, ZFHX4, ZFR, ZIC2, ZMYM3, ZMYM4, ZMYND8, ZNF148, ZNF207, ZNF24, ZNF280C, ZNF281, ZNF326, ZNF384, ZNF503, ZNF572, ZNF592, ZNF598, ZNF638, ZNF644, ZNF66, ZNF687, ZZZ3
